Paper: PMC7505075 (part 1 of 2)
Source: Rummagene, which extracts columns of genes from supplementary tables. Genes are given as human symbols even where the study used another organism, and not in the table's order.

Column: peerj-08-9822-s005.xlsx-sperm-SYMBOL
Caption: at least one sample. Ultimately, we obtained 1,036 sperm genes and 2,584 oocyte genes (**Table S5**)  Sperm and oocyte mRNA expression  Click here for additional data file
Genes (853): COX5B, TEX35, SSR3, PTP4A1, RTF1, AIMP1, TSPAN5, SMCP, COPS9, CYLC1, CFAP97, ACTL7A, RPS16, LYZL1, PSMB6, SSRP1, CCDC174, EIF4G2, INSL6, PSMB7, SPRR3, FAIM2, HPRT1, DAD1, EXOSC8, LAMTOR5, PPIL6, AKAP12, CIMAP3, ISCU, BRI3BP, SPATA19, ILF2, HNRNPK, UQCRH, MS4A5, CLXN, AKAP4, OST4, PATE3, BCAP29, PPP1R2, BTF3, VDAC2, SPA17, SOD1, RPS15, CHCHD2, NOAZFP, FNTA, SCP2D1, CFL1, RABEPK, HAT1, GSK3B, FAM170A, ACOT11, LAPTM4B, ANAPC10, BBX, PDCL2, MAP9, RIIAD1, KHDRBS3, UBE2N, MRPS24, RPN2, PSMA6, DYNLL1, B2M, IFT52, COPS5, H3-3B, LLPH, MORN2, LSM3, DNAJC24, RPS2, ATP5PF, FBP1, CD52, TPPP2, GNG5, HYPK, GON7, PPDPF, LGALSL, RPS4X, DNAI7, ZNF266, IK, NT5C1B, SRR, RPS8, RPL5, ATRAID, LDHC, NDUFB8, ARPC2, GFPT1, ATP5PB, GARIN1A, UBXN8, LZTFL1, UBE2D3, ATP1B3, PAFAH1B1, TSACC, COXFA4, MYCBP, TAF10, USP15, CFAP263, RPL4, PHYHIPL, CETN3, TCEA2, GNG12, PKIB, TXNDC8, TUBA1B, GTSF1, SH3BGRL3, ADAD1, TRDN, TOMM70, H3-3A, FAM220A, MAGOH, CWC27, FILIP1L, SRP54, RAP1GDS1, BAG1, NDUFA6, PPP3R2, CCT3, ADORA3, TPT1, NSUN4, ATP6V1F, NDUFA8, RPL27, CDC50A, UBA52, WASHC3, PTGES3, S100G, NDUFAF3, TMEM202, RSRC2, LELP1, ARF4, SELENOS, RAMAC, SPACA1, RPS20, RPL30, STMN1, RPS13, NDRG3, ODF1, ACTRT3, PPIA, DYNLT1, FXR1, PPM1A, DNAJB12, NDUFA1, DPY30, ATP5F1C, PET100, SPCS1, THUMPD3, SUMO2, TFAM, RPS15A, EEF1G, BLVRB, TEX30, FABP3, CDV3, TMEM258, RPL37, EIF3M, DRC2, KPNA2, GPI, BOLL, ARL2BP, HSPE1, NME5, CLPX, TOMM7, OR4M1, SSMEM1, RPL6, TTLL9, PDZD9, PPIH, TEX36, IQCF5, RPL36AL, COX7B2, DCTN6, PMFBP1, SNX3, YBX1, RPL10L, CALCOCO2, FAU, SKIC8, BLZF1, YME1L1, CCDC167, TSPAN16, PCYT1A, YWHAQ, NAP1L1, SUGCT, SPACA9, UQCR11, RPL27A, BPIFA3, KLHDC2, PPP1R42, HSPA1L, FSIP1, ANKEF1, DNAJC15, S100A8, ASRGL1, PRSS37, CATSPERH, RBM5, PPID, CFDP1, POMP, TFDP2, DNAJB7, TNP2, KIF2A, ARL14EPL, S100A10, RPL35A, DERL2, TIMM8B, CIB4, SPAG6, EIF3H, HSP90AB1, ERICH2, FSCN3, LUZP1, MLLT11, SULT1A1, PIGF, PCNA, TEX47, RPL19, RASSF8, RPL22L1, EIF3E, RPL23A, PRM2, EIF2S2, KRTCAP2, BBS5, KATNA1, PSMA2, PPWD1, TRMT10C, CETN2, KLHDC3, RPS29, RPL13A, ARL14EP, CEP83, H2AZ1, CDO1, VGLL3, S100A2, HDGFL1, FHL5, FAM229B, PSMG2, KLHL24, EEF1B2, ADAM32, PRSS58, CUTC, DNAJC9, DKKL1, TOX4, TBCA, SPATA16, RUFY3, SAP18, TAX1BP1, LRRIQ1, MYL6, RPL26L1, COX7C, CALM2, SKP1, TXNL1, RPS26, FAM24A, PROK2, ZNF706, GALNTL5, DSTN, EIF5, YPEL2, CYLC2, TNP1, GINM1, UCHL3, ROMO1, RPL11, FATE1, CKS2, SPATA18, ZNF280B, CMTM2, RAN, AP2B1, NPM1, DYNC1I2, RPL26, DYNLT2B, TMEM217, CHN1, CABYR, GPR18, PARK7, TIMP2, CCDC91, GGNBP2, RPS19, ROPN1L, UBE2J1, BTG1, RPS28, MICU3, SLF1, PGAM2, FTH1, NIPAL3, IQCF1, RPL14, SMIM11, RPLP1, PCBP2, GMFG, HMGB4, S100A12, S100B, OAZ3, RNASE6, SHCBP1L, COPS4, UBE2H, AKAP1, EEA1, DDX20, UBC, MRPS18C, PDILT, DNAJB4, MRFAP1L1, EIF5A2, DEFB123, CLK4, DNAJC2, RPL17, SMKR1, CALR3, TEKT1, CRISP2, SERP1, EIF1AX, CCDC110, AKIRIN2, NDUFA3, UBE2R2, SRP72, RPS25, FKBP2, EIF1, HEMGN, SELENOK, KTN1, RNMT, CCDC179, SEM1, CWC25, DNAJC21, RPS7, FAM76A, LARP1B, VDAC3, TIMM8A, MRPL35, MRPS33, DYNLT3, BANF2, RAE1, ATP6V1D, SPMIP10, AQP9, GLB1L, BNIP3L, DYDC1, CWC15, PRM3, EIF3K, LRRC51, RPL23, RPL22, KIF2B, FAM216A, STAM2, CCT2, ATP6V1C1, CLGN, CFAP36, UBL5, ATP5MC2, PHF7, HINT1, QTRT1, ATP5PD, BEX4, SRPK2, FANCD2OS, ATXN3, ARMC10, CD63, RNF139, MAEL, IFT22, ATP5PO, DEFB110, STT3B, COX6B1, PSMF1, CCPG1, SRGN, CCDC152, UBE2D2, POLB, NDUFB2, TEX26, TSG101, UBXN4, LYRM7, BBIP1, RPS24, COX7A2L, GSTO2, ENO1, ST6GALNAC2, HSPA5, OXCT2, CLU, PDCD5, DYDC2, FNDC8, DAZAP2, H3-5, PDIK1L, RBX1, REEP6, ACRV1, S100A11, TLCD3A, ZNRF2, TMBIM6, RPS17, TMBIM4, TMCO2, ATP5ME, TSGA10, SNRPD2, HSPA4L, GARIN1B, SPRYD7, PDHA2, TRIM59, ATP5MK, RWDD1, RPS4Y1, SAMD13, RPS12, RPS11, TOMM20, PFN4, CAPZA3, TENT4B, FAM204A, TRIM13, RANBP9, GARIN2, SPINK2, GSG1, FABP12, CSDE1, TBPL1, PSMC2, SPEM1, NDUFB3, RPL9, RPL12, GTSF1L, SERF2, ROPN1, ACSBG2, DBI, CCT6B, SNRPG, FAR1, MRPL42, GOSR1, OSER1, PLD1, ADAM2, PGK2, PICALM, ZRANB1, MED29, INTS12, CCNA1, NUP50, ASB11, CHCHD7, NDUFS4, PROCA1, HSPA13, TRA2B, MS4A13, TMA7, YAE1, FAM81B, UBB, GDPD1, ZFAND6, LSM2, PFDN5, COA8, CCDC181, TAF9, MRPL57, PSME3IP1, CDKL4, RNF38, PCLAF, YWHAZ, ARRDC4, VTI1B, GPX4, SPATA3, PRKCQ, KIF5C, CLIP4, SF3B6, RAB11A, RPL7, COX6B2, HSBP1, CHMP5, AGPAT3, RPS18, TOPORS, MFF, PSME1, SNRPB2, PSMA4, TRIM36, BAG4, PCMT1, EAPP, RBBP4, SMIM7, CA2, GLUL, MLEC, SOCS7, DEFB119, FUNDC2, CALM3, KCMF1, BAZ2B, GTF2A1L, DNAJA1, POLR2I, RPL3, AGFG1, PPP2R5C, YBX3, HSFY2, SEC61G, RHOA, UBTD2, DCUN1D1, RPS27L, RPS21, CISD1, NDUFB9, SNRPD1, ATG3, MLLT10, FMC1, NUPR2, WDR53, IFT74, HNRNPA1, UQCRB, LRRD1, GNAS, CREM, TMSB10, KGD4, SLIRP, USP12, OTUB2, RPL31, H2BC18, KLHL10, BCL2L11, CFAP144, HSPB9, RACK1, RPL39, SARNP, RPL24, TES, CD59, TBC1D21, RNF133, ATP2C1, UCHL5, RPS3A, PSMD10, TMCO5A, MGST1, MKRN1, ALLC, FRG1, BZW1, SDHB, RPS27A, GNL2, SERF1A, SMCO2, HSP90AA1, DRC9, CKS1B, CT83, PLCZ1, FTL, RPS3, EIF6, GK2, NRDC, NUP42, LDHB, BCL2L14, GABARAP, EEF1A1, LSM8, LYZL4, KIF3A, IFT57, IQCF2, ATAD1, ERH, HMGN2, PTTG1, TEX48, STX8, SPZ1, RPL21, GOLGA4, APOO, BRK1, PSMA1, MRPL27, ACTG1, MEA1, TRAM1, SPATA9, COX7A2, CEP152, LRRC57, LGALS8, OSBPL9, PAIP2, RBMS2, ASB8, NDUFC1, YBX2, CETN1, CCAR1, LEMD1, FKBP3, ORMDL2, DNAJC5B, ATP5F1B, HSP90B1, AKTIP, PIH1D2, H1-7, RBM4B, ATP5MF, SPATA45, WBP11, RANGRF, MORF4L1, LRRC18, TMA16, SERP2, PRDX1, RPGRIP1, ELOB, SDHC, NDUFS5, ARMC12, AIF1, DDX5, ARL4A, MED7, CSNK1A1, ASB12, PAQR5, MNS1, TUT7, SAA4, EIF3I, CLIC4, CALR, CAPZA1, PRKAR2A, UQCR10, NDUFA12, ARL3, USP50, LEO1, NACA, CUL3, EHBP1, CD68, CDKN3, RPL10A, TRIM33, PRM1, NDUFV2, RPL35, RNF181, SF3B1, PTRH2, PPP1CC, RPL13, CENPW, PSIP1, NDUFA2, MLF1, DRG1, UBA3, PEBP1, PALM2AKAP2, STYXL1, TMSB4X, RPL36, MTCH2, TXNDC17, LPIN1, THTPA, ODF2, UBE2B, RPL37A, BTBD1, SPATA6, PIGP, CRYAB, CCDC54, SRSF7, PPP2R3C, HNRNPC, PFDN4, TSPAN6, DYNLL2, GSTM3, LYPLA1, STAT4, PSMB3, WBP2NL, KIF27, DNAJB11, EIF4E, RPS6, CAPNS1, DYNLRB2, ASB17, RPS23, CIAO2A, GKAP1, AAMDC, FAM209A, CSNK2B, RNF138, DDX25, METAP2, DCUN1D4, NDUFB4, ATOX1, UBE2C, MEIG1, ART3, SSX2IP, RPL34, DCAF12, BTF3L4, ARPP19, SP140L, PSME2, CAPZB, LAPTM4A, SELENOV, ATP5MG, ATP5F1E, KNSTRN, CABS1, PLAAT5, CCNB2, RPL32, LYRM2, GTF2H5, ACYP1, RPL10, CIMIP4, RPL36A, UXT, AMZ2, HNRNPA2B1, NDUFA5, RPL38, CSF3R, CIBAR1, ERGIC2, SVBP, HINT3, BSPH1

Column: peerj-08-9822-s005.xlsx-matured_oocyte-Gene
Caption: at least one sample. Ultimately, we obtained 1,036 sperm genes and 2,584 oocyte genes (**Table S5**)  Sperm and oocyte mRNA expression  Click here for additional data file
Genes (2145): PHTF1, OXSR1, TXNDC11, CAST, THUMPD2, CD59, TRMT2A, PDIA4, POU5F1, PDE3B, PBK, NSG1, PEX12, ILDR1, POLB, PCMTD1, SLX1A, STXBP1, MAGI2, ABHD17C, HMGB1, ZFX, ITM2B, HNRNPUL1, DLGAP5, USP35, FDX1, PRR14L, NCKAP1, PFKFB2, MPHOSPH9, GMPR2, SEPHS2, PROX2, ZC3HAV1, CFDP1, ATG14, GTF2H3, MIOS, WDR47, SOX30, NPC1, RNF10, TTC4, RPL4, USP53, REPS1, TAF1A, IQCB1, MTMR12, SSB, AFG2A, PALB2, ABHD10, MCF2, MPZL3, GLT8D1, WDFY1, SRR, SPRYD7, CEP192, TTC28, UBL3, ANGEL1, STRAP, MOGAT1, LMNB1, SLC7A6OS, TPX2, SRSF4, USP6NL, DCP1A, USP46, PRPS2, WDR12, EIF2AK2, GNL3, GDF9, GLCE, DPF2, ATIC, NEMP1, RAB21, CHPT1, RTF1, SFPQ, PPFIBP2, GLIS1, CBFA2T2, MPP7, FNBP1L, CDC40, SYTL2, NGDN, SMNDC1, TBC1D14, CWC25, RPL7A, THAP9, ATP2A2, CTDSPL, NOL9, PLEKHG7, PRKRA, SPTBN1, ZFYVE1, RBL2, SNX16, PSMD12, CSNK1A1, B3GNT9, TINF2, STK39, BLM, IRAG2, HPS3, AGO2, KIAA0753, HNRNPH1, RNF34, TNRC6A, PARN, COPB1, ABITRAM, CPEB3, ATG5, GTF3A, SNRPF, PSMG1, MCMBP, SREK1IP1, BAG2, VPS37B, DCLRE1A, NAA50, GPBP1, RNF114, SNF8, ZNF280D, PHF13, DCAF12, ANKRD40, RASAL2, FER, RPGRIP1, DAZAP2, CNN3, DDIT3, TAF1D, DBN1, SLC25A30, PPWD1, ICE2, ADAM10, ARL6IP1, KMT2C, CASP8AP2, ZNF664, THOC3, KIF5C, HDAC1, FAM168B, POFUT2, NASP, MYF5, LYPLAL1, RSPRY1, AHCTF1, TOMM6, RIPK1, MEA1, OSTF1, HSPA14, RERE, ACAD10, MTERF3, TMEM14C, FBXO30, GRM8, SLC25A13, MTMR3, PICALM, USP32, ATG3, TIPARP, NMD3, CCAR2, HNRNPR, HMGN4, RIC3, OCLN, F3, PAWR, GCLC, PGRMC2, TKTL1, SAXO1, CTNNA1, CLSTN1, CTSC, TEX9, PPME1, PRRC2C, RAP2C, GOLIM4, SH3BGRL2, ECHDC1, SNRPD3, RAB10, RPS24, TIPE1, RNFT1, YAF2, ACTR8, PDIA6, LAMA5, RAD51, KATNAL1, BRI3, EIF4ENIF1, SEC62, EHMT1, GTF2F2, NSMCE4A, VPS72, ARPP19, FOXO3, DCLRE1C, OR4S1, NPM1, RSU1, FERMT2, KDM4A, HYCC2, GRSF1, PPP2CA, STRN3, CAND2, TMOD3, PDE8A, LANCL1, PARP16, GINS2, TAF2, EIF4A2, C1QBP, KIF15, APBB2, HSP90B1, VPS8, POMP, SORBS2, TSLIG1, RDX, MYH2, SMAGP, TP63, KLHL25, SP140L, OSGIN2, CD164, KIF20B, TUBE1, BICDL2, REXO2, MKRN2, OSBPL10, UBN1, ACBD3, GOPC, CYB5A, TENT5C, EMC4, FBXL5, NGLY1, AP4M1, SCYL3, PTAR1, PRIMPOL, RPLP0, SYNE1, SEC61B, CASP6, AKIP1, FNDC3B, SLC25A26, RFX7, ASAP2, MRPS10, RAB30, EDEM2, LPIN2, TMEM9B, ALG6, EIF2AK1, ARCN1, STX18, ZNF215, MAEL, SLC5A1, FBXL4, SIRAL1, NAA30, MORC3, BET1, COG5, THOC7, TRIM13, TRMT11, GSK3B, LONP1, CDK4, LAMP2, VPS54, WNT5A, CYB561D1, FBXW7, GLS2, FYRD1, CCNYL1, SUPT16H, CWC22, ATF2, CBR4, PLCH1, WDR26, EEF1E1, SUB1, FBF1, CDV3, MYL12A, CCDC77, SNRPE, DEGS1, RPS13, ZW10, CBFB, ASRGL1, GPM6B, SKP2, EIF4A1, SLC35A3, AGTR1, PSMA5, BZW2, FBXO43, GNS, GNPTAB, PTRHD1, ATAD5, SMARCC2, DNAAF10, EXOSC9, STRBP, CSRNP1, GOLT1B, FARSB, TEX2, IFT88, PPIH, FAM169A, LNPEP, REV1, POLR2J, RFC4, VPS26A, ZBTB5, SYNCRIP, KLHL27, RASA1, EIF5B, COQ6, PARP12, ALG13, PLEKHA7, SEC63, FTSJ3, ZNF277, RPL7L1, PIK3R1, GFI1, TTC27, SLC41A2, COPG2, ZNF436, PRKACB, HNRNPH3, MRPS16, ZFP91, POLR3K, MARVELD2, ITGAE, ARPP21, DYNC2I2, DBX1, MARCKSL1, DNAJC9, ZNRF2, LTBP3, LHX8, MSMO1, ANLN, FEM1C, CTDSPL2, USP31, TM7SF3, RANBP9, LMNB2, LAMC1, DERL1, CLK3, SEC16B, PSME4, ZAR1L, TPP2, RDH11, SMC3, RNF169, NUP107, ZNF830, TSPAN7, YTHDF1, GLE1, NUDT4, UBC, ATRX, STX7, SEC23B, HDHD2, RRAS2, TRIP12, UTP14A, DDB1, TRAPPC3, CTNNAL1, NRG3, RIOK1, NSD2, RWDD4, MAFG, AK5, SOD1, ABI1, BMAL1, CENPP, CAMKK2, TIPRL, DDX21, RETSAT, CIP2A, RUMY1, MFSD6, TIPIN, WAC, KALRN, BICC1, DBT, DYNLL2, PHAX, CPEB4, TENT2, ADAMTS18, CCT3, TRMT6, WDR31, SEC23A, RPS21, EYA1, CRKL, TRIM36, CECR2, MRPS35, CDKN2A, CDC37, ACSL3, EIF5A, PHLPP2, YWHAB, FBXW11, SETD6, ILK, ARL13B, TBC1D31, ATXN3, CCNA2, LARP4B, DKK2, MCM10, SON, TIMM8B, DENND5A, ABCA4, CMTR1, FARP1, ENTR1, TASOR, CCNI, CAPZA1, TMEM131, ABLIM1, CLIC1, KBTBD7, XPO4, CDK2AP1, MAP3K1, RAD9A, NLK, LIG1, USP7, TAF15, DOK4, PSMD11, UBE2Z, ABRAXAS1, CSGALNACT2, TMEM60, CERT1, APAF1, POGK, GOLGA4, MGST2, ANKLE2, NR2C1, SRP72, TOR2A, SAMD4A, PDIA5, CCT8, APH1B, TNRC18, TFRC, PAN2, SLA2, KAT6B, TEX10, EPB41L4B, CMTM3, MCC, TRAM1, EIF2A, EEF2K, TOMM22, EIF2S3, RACGAP1, AKAP8, STAG1, AKAP11, ABI3BP, PARP1, TMEM87A, PPP2R5C, CHRNA5, ZCCHC14, PPA1, CENPV, STMP1, SPPL2B, TTC24, OTUD4, LCTL, MORF4L2, TSC22D2, LSM11, TWF1, FABP5, TG, RPAIN, HMGXB4, TIMM21, DENND10, NID2, SPIRE1, EFR3A, FOXE3, GIGYF2, PLEKHA3, FOXK2, SSX2IP, COG6, H2AX, COA7, CEP164, WDR55, RAD50, SNU13, CPNE2, ZBTB2, MAP6D1, SEC22C, PPIP5K2, YBX1, FBXL19, ZP2, RALGPS2, E2F5, SLC35D1, PPP4C, ACD, WDR75, TDRD7, CNNM2, ELL3, MED20, TUBA1C, ITGB1BP1, SGMS2, PCGF5, SREK1, KIF3A, GALNT11, ELK1, SVIL, DCK, MSX1, TBCE, PPFIA1, PLCL2, SLC25A44, SEC31A, LMAN2, TMEM128, ZFR, TNFRSF10A, PABPC4, CDCA7L, ORC6, MED15, YWHAH, KANK1, JARID2, HNRNPA3, TMCC1, MOCS2, CDK17, CTNND1, CAPN7, AFF1, RAB15, PDCD2L, SLC30A9, WBP4, MAPK4, MAPK8IP3, WLS, PDS5B, SLC15A4, NCBP1, ARHGEF28, SPRY1, PDE8B, TOR1A, DYNC1I2, RNF14, DLX6, HNRNPA1, TMEM109, SAP30BP, SMARCA5, RHOT1, UBE2K, LARP7, RTCA, QRSL1, ADCY3, HNRNPK, LPAR3, MED13L, ETFA, ZNF43, PCBP2, ABCB10, LIG3, ELOB, UBIAD1, LRIG3, PAN3, ALKBH2, ACTR3, ZNF621, TROAP, KPNA2, EIF1, CETN2, RBM4, RAD51C, KRAS, MIA2, WIZ, SLC20A1, VAPA, TMEM39A, PPP1CC, ISL1, UNC5D, APIP, CENPF, WASF3, BAZ1A, TRAK2, OTUD3, RICTOR, SCN8A, WAPL, ARHGAP25, RAB5B, AURKC, RUBCNL, DVL2, KMT2E, CENPL, MOB1A, PAPOLA, LSM14B, AP3M1, NUP160, FAM8A1, POLDIP3, NADK2, GTF2A1, CCDC73, RPS2, BCL2L10, FAM149A, CSNK1G3, AKAP9, TCTN1, CCNE2, BMPR1B, COLEC12, EXOC5, UNC50, RSL1D1, FAM149B1, HEY2, CARM1, NSF, WBP2, PEX2, NPRL3, SCN5A, GPR39, ACVR2A, MRPL15, ELP4, SNAP23, CARMIL1, SIPA1L2, KNG1, DHX36, PPP1R12C, DIP2B, EPC1, KIF5B, CELF1, CA9, NLRP8, MEAF6, ARL8B, YTHDF3, ARID1A, DSEL, MOSPD2, SHISAL2B, AMPD3, MSN, BMP6, USP48, ACOT11, USP2, CMTM4, YME1L1, CNOT6L, CDC20, NKIRAS2, DONSON, SHMT1, GPR151, TAP1, EIF3L, SLC35A1, CEP135, ZFAND6, FAM81B, JAG1, TLK2, AGPS, BNIP1, NOB1, FRAT1, TUBA1A, ZBTB11, DYNC1LI2, TOP2B, ZNF706, FAM163A, NUP58, NLRP9, IRF6, POLR2H, CETN3, THYN1, UBE2V1, PAIP1, RHOF, DCUN1D4, ZNF547, PTPRG, SNRPG, DHX32, SUGT1, TFB1M, CKAP5, NRIP3, TJP1, ASF1B, NTAQ1, CENPW, MORN4, EXOSC8, DDHD2, POLE2, HP1BP3, TLCD1, MRM2, NCAPG, UBB, TMEM242, AP1AR, PBX3, GRTP1, UPF1, STT3B, EAF1, CTNS, NAA35, SIN3A, SRSF9, KPNA3, TRIM64, EEF1A1, RPL27, PCNP, SMAD5, NRXN1, HIBADH, SPTLC1, ATP6AP1, PDZD9, EIF1AX, GOLGA7, VPS37A, CTSZ, ANKRD12, RPL28, RPS14, PNO1, ALDH5A1, LHX2, BECN1, ZNF354A, KBTBD2, GSR, IREB2, POLE4, ARF5, TUB, TMEM68, BRCA2, DMTF1, COPA, YIPF2, CCNH, STK4, SGO1, NUP88, NCOA1, ESRP2, OCIAD1, ACAT2, SIAH2, TPR, RIOK3, NME7, TXNDC9, MIA3, SCAF8, TBL1XR1, KLHL8, PRSS23, LINGO2, PALS1, USP25, ATP11B, PLA2G10, VPS13B, CERS5, ZNF208, EPB41L2, LCA5, RIOX2, ST3GAL6, TNRC6B, GAR1, ASH2L, ZC3H14, DRC7, GMCL1, RAN, GNA11, NUFIP2, GLS, MCL1, ITSN1, SEC61A2, PSPC1, DYRK1A, NCBP2, PRC1, CDC6, PDXDC1, WDR19, TRIM49, POLR2C, UBE2I, ABCC4, PRG4, MTMR2, TSPAN5, FH, NIPBL, CYFIP1, PBRM1, RPA2, PRDM13, RFXANK, RHEB, NOLC1, CIRBP, EFCAB14, CSNK2A1, HADH, BRMS1L, GORASP2, ABHD3, CENPH, BTBD10, PPP1R12A, MAT2B, SDCCAG8, PRMT9, SPECC1L, ZNF197, GPATCH1, CNN2, ZNRD2, DOCK1, CEBPG, MLEC, EXT1, RFC5, DOC2A, HBS1L, NEDD4L, BRD7, NDUFAF1, MCM4, CCAR1, STRN, OOEP, CHUK, HACE1, GMNN, ADD1, FKBP5, STAR, CALM1, BZW1, ZP4, GET4, PKD1L3, ZBTB43, NIT1, PLIN2, SSH2, PGAM5, CRK, ST13, GOSR2, HENMT1, FGF2, TPD52L2, BIRC6, TMEM184C, RIIAD1, RNF19B, YPEL5, SENP2, ZNF143, SAP30L, PDHA1, ITGA2, MAP2K1, MELK, POGZ, EIF4G3, MAP4K5, TCP1, PSPH, PSAP, SEC13, PLEKHH3, GAB1, RABGAP1, DDX42, CDC5L, GIPC2, ATP1B1, TAX1BP1, PLPP1, WDR38, WSB1, PTPN11, NUP43, HSP90AB1, RYBP, KBTBD4, DENND4C, USP8, PHF20, TMEM59, SHC1, MCUB, SPP1, ILF2, EIF4G2, ZMYND11, TXNL1, METTL3, ELAVL1, ZNF177, MTFR1L, TMEM94, RAP1A, CEP170, GTF3C3, LUC7L3, CCDC152, LYSMD4, ZDHHC7, PPP2R5A, PDK3, CDYL, DDOST, S100PBP, FSTL1, AFDN, ALDH2, DICER1, EME1, METTL6, DENND1C, SAR1A, DCAF1, POC5, HNRNPDL, NAV2, USP37, CCNB2, MCM6, RAF1, THOC2, ATP5F1A, SF3B2, PLS1, NANOS1, CSE1L, POC1B, TSEN34, RBPMS, RABGEF1, KIF20A, DLG1, DCUN1D5, TRIM37, TRPT1, RBBP8, COX7A2L, SNTB1, DARS1, RAB2A, UXT, OSBPL9, CHEK1, MEGF11, CEP44, OSMR, KDM1A, DROSHA, SLC12A5, PPIG, RYR3, SUV39H2, SH3KBP1, NAPEPLD, SPG21, TRIM33, NCOA5, ELOVL4, NUP155, DTNB, SF1, ZNF79, FOXO1, ASAP1, GATAD2A, CEP78, NIFK, BEND4, MICAL2, XPOT, TRIM8, MARF1, PPM1B, API5, HSBP1, UQCRC2, NUP35, TRO, ETFBKMT, KLHDC2, H3-3B, NSUN5, MYNN, CDH1, LRIG1, SUPV3L1, YWHAE, ZMYND8, CDC25C, DOCK7, ANGEL2, WDR48, SF3A3, ING3, NUDT6, IQGAP1, RAP1B, USP1, ACTG1, CKS2, THAP5, MRPL18, NRDC, MAL2, KPNA7, LNX2, TESK2, HMGCS1, ISOC1, RNF8, GRPEL1, SCCPDH, ATP10D, USP33, DMAC2L, RAD51AP1, MAP1LC3B, IRF8, ZRANB3, SURF4, TNPO1, SRPK2, USP15, MSANTD4, TAF12, NAA20, NPLOC4, RBPMS2, SFI1, CFB, WDSUB1, PABPN1, DCAF7, FURIN, PSMB2, FAM117B, LGALS3, KBTBD8, INSIG1, NPTN, COQ10B, ITPRID2, RPIA, SWAP70, ARF6, PPM1E, ABR, TTC16, AHCYL1, SLC18A2, PHF10, TXNRD1, EIF4EBP2, PLEKHB2, CCZ1, ARGLU1, TADA2A, NFRKB, MKNK1, NCOA6, TUBG2, RIMS2, QPCTL, RBM38, ARHGAP35, CLCC1, NUDT21, ARID5B, FBXO15, FOXJ3, TESC, THOC1, GLB1L, PCGF6, EIF2AK4, AURKA, MEST, RAD23A, CUL4B, PIAS1, SARNP, EP400, GJC1, QSER1, HMG20A, SGTB, ZSCAN26, RPL21, MYO1B, PSMC5, RBBP4, SPON1, AUTS2, RNF149, RPS20, ZNF106, BCCIP, DPP8, GLO1, CDK2AP2, AGBL2, SPCS3, PAXIP1, CHRNA3, METTL23, UACA, ATP5MK, ATP5MG, IARS1, AASDH, CDC42SE2, VGLL4, SF3B1, CUX2, CEP76, VCL, CCDC66, TTC32, NUP37, NEK7, TADA2B, RNPC3, RNF13, EIF5, FBXO5, CHMP2A, CTTN, UBE2E1, SRP14, FBXL20, IDE, WDR76, LONRF1, EFCAB9, NCR3LG1, DUSP7, PKNOX1, LATS2, PPP6C, WEE2, ELK4, RAB6A, SYPL1, VCF1, ZNF750, SLC44A5, PIP5K1C, ETAA1, PTTG1, LPCAT3, ZUP1, HBEGF, CBLL1, DUSP12, PARL, MAP3K3, RPS3, BORA, TOMM20, POLG, ESPL1, SYNE2, SLAIN1, AKIRIN2, NUP153, GPAT4, FAM161A, NAMPT, CCNQ, ZNF292, TRIM59, PPL, TRIP11, TMEM233, ARID4A, DR1, SLC25A16, UGP2, PDK1, HMGN2, FBXO9, PSMD3, DLG5, FAM107B, DCAF4, NUBP1, NUP98, DNAJC16, SAMD8, TRMT112, CACNA2D1, TTC19, PPP4R3B, TPK1, TMSB4X, PPIL4, SNX27, BTF3, ARHGAP17, ELOVL5, GRIP1, ZMPSTE24, MAPK8, SRPK1, MTAP, LIN7C, SCRG1, HSPE1, TAOK1, MTF2, XPR1, TAF5, BRD2, MAPRE1, ATP6V1B2, RPL26L1, HEY1, CA14, SRSF11, JAK1, MAN2A1, INPP5B, FRYL, SPCS2, TP53I3, NELFCD, AVL9, KDM2A, SRPX, RBM4B, FBXL14, ACVR1, RPL5, PIGW, TAOK3, ZNF235, FEZ2, TCF7, MALT1, TOP2A, YBX2, ZAR1, UNC119, DNMT1, NME2, CD99L2, BOC, NRSN1, SRRD, SMC6, KLF11, DAAM1, TVP23A, TCEA1, RAB28, ZNF266, RCOR2, CRNKL1, LRP2BP, TBPL1, POLR1B, SSR3, LRBA, MSI1, TP53BP1, MKLN1, ACTB, SAE1, RIOX1, CACHD1, VAMP3, FBXO45, HVCN1, CRLS1, B3GALNT2, ZSWIM8, ATP5PF, VRK2, SOS1, RRAGC, EPB41L5, MYH3, PIAS2, TMPO, IGFBP7, PPP4R2, CNOT7, CENPE, DNAJB5, DSTN, ODC1, MAP4, FBXO11, UBE2D2, NUMB, RRP15, TOR1B, SMC1B, CLPX, CEP95, SNAP29, WASL, SELENBP1, CSNK2B, CHMP1B, METTL9, CDK5R1, CKAP4, ESRP1, TBC1D23, OXA1L, GPAA1, BLOC1S5, FBXO33, DNMBP, HSP90AA1, CERS2, NKX3-1, ECHDC2, EPCAM, MYADM, MTPAP, SLC7A7, ATP2B1, TP53INP1, PRELID3A, PSMD9, CCDC88A, SUPT20H, CPEB1, WDR83, SESN3, GPATCH2, CDH3, NUDT9, GNB1, NAE1, BPGM, RPL12, CSTB, LAPTM4A, SNW1, CARMIL2, DYNC1LI1, XPC, NHSL1, TRA2A, CS, CENPU, CTSB, ETV5, CYBRD1, PPP4R1, SNTB2, ELOVL6, YIPF3, MAD2L1, RALA, MAPRE2, GPCPD1, PANX1, ABCF2, UQCRH, ATAD1, ORC2, RECQL, SRP19, ANP32E, VANGL1, TFB2M, SACM1L, SLC16A1, PRRC2A, SETDB1, ARF4, SOAT1, AHSA1, CLIP1, POLR3GL, SCLT1, GAN, ITGB1, GOLM2, TMED4, UNC13C, RBMS1, PEX5L, GLTP, CDC27, PPP1CB, TENT4A, NUDT11, JOSD1, RAP2A, DEK, TC2N, TACC3, SRRM2, SETX, HACD2, EIF3A, MPC1, PLAA, LCMT2, SFRP1, ARHGAP12, STK35, PRR7, SORL1, KCTD13, ZNF24, FBXO32, GCA, PHYHIPL, PPEF2, LRRC42, OOSP1, RCAN3, PARG, YIPF5, LIX1, HTATIP2, CDC50A, NOP58, DSCAML1, MTDH, TRNT1, SLC6A8, SS18, DAZL, SPATS2, NFU1, MYBBP1A, DPPA3, RNF148, HMCN1, CDK9, ATP5PB, DIAPH1, EBF1, UBE2D3, TM9SF3, NDRG3, LMAN1, SRSF7, NAP1L1, NUP133, CYTH3, ASPHD1, CHSY1, CEP120, CSNK2A2, FNBP4, CUTA, FBLN5, HCFC1, UBE2H, ARL1, SNAPIN, INPPL1, SASS6, NSA2, KIF4A, PIGY, RNF145, TRAFD1, AGMAT, RPS28, MRPL49, TYW1, BYSL, SFT2D1, CKAP2, EEA1, PPP2R1B, GRPEL2, MTFR1, TRIM65, UBE2N, EZR, CDH23, RAD23B, PHF11, LEO1, MSH6, GLUL, REV3L, ESCO2, SPRYD4, N4BP2L2, UBASH3B, AP1S2, SMAD1, PEX10, RIT1, MID1, EIF3E, NEIL3, SDCBP, TMEM181, GNPNAT1, ANK3, ATXN7L1, ERMP1, ANAPC1, TTK, TIMM8A, SLC16A11, AIMP2, STAU1, RAD21, HMMR, KHDRBS1, PPP1R14C, CSK, TMBIM4, MRPS18C, DNAH11, HNRNPL, SUCLG2, TM7SF2, TXNDC5, PCBP1, ANKS1B, CLINT1, SELENOP, SCAF11, RNF40, FBXO21, CBLB, ACSM3, OAZ1, MFF, ESF1, SCYL2, RPL15, ATG12, PSMD1, ZFP36L1, TMX3, PHOSPHO2, FKBP1A, KCMF1, HNRNPU, DNAJB11, UFL1, SRSF2, USP36, BTG1, DNAI7, PILRA, KCNA5, MRTFA, ABCE1, PWP1, CDCA8, P4HB, KRT5, PAPOLG, SMC2, UBXN4, ENTPD5, FANCL, G3BP2, TUFT1, ME2, RHOA, TMED7, PLAUR, ZCCHC17, SLC39A12, AKTIP, EYA3, BAZ1B, ZCCHC3, UBE2Q1, CNOT2, SMAD2, USP34, SYVN1, SLC75A1, PNLDC1, PCOLCE, GGNBP2, RAB22A, UBAP1, DMWD, PELI1, DNAJA1, TFAP2B, TBC1D15, NFKBIE, CRBN, CDO1, DDX55, YPEL2, HBP1, UGDH, PPM1A, IFNGR1, PAQR7, AFAP1L2, HERPUD2, UTP18, RYK, FAM20B, YWHAZ, SEC22B, LYAR, MLH1, KCTD9, CKS1B, MRPL19, RB1CC1, DDX25, KCTD3, ENY2, TOMM20L, NADK, NAA15, CEP57L1, UBE2O, PLEKHF2, ATF6, RAE1, BMPR1A, POLR1C, RPS27A, IRF2BP1, SETD3, AMFR, BLCAP, CYB5B, PPTC7, FAM184A, CSDE1, ERBIN, UBA1, SLC39A10, MYO6, CHCHD2, VDAC1, PATJ, PTGDR2, ADIPOR1, FAM13C, PTPN13, SCFD1, WSB2, RALB, UHRF2, SURF1, PLEK2, RALGAPB, UPF3A, PROSER1, GNPTG, NBR1, PTGES3, EIF4E1B, FAM120A, CHL1, MTIF3, USP22, CNEP1R1, CASC3, TFG, RPL11, TRAPPC2, YWHAG, SLC25A36, VEZF1, INSIG2, ADD3, VTI1B, LEF1, IFRD1, EXT2, RAC1, ASPM, AZIN1, ARIH1, TRAF3IP3, RAD17, SALL4, CCDC34, SHCBP1, MMAA, CHTF8, IGF2R, CEPT1, PAFAH1B2, PRKAR1A, ORC5, NDUFB6, DCLK2, SESN2, PXK, TTC3, LRRC59, TOPORS, RER1, TET3, RRN3, DUT, UNG, RBM45, FANCI, RAB11A, TECTB, RPL35A, INTS9, CLK2, GPT2, ARFGEF3, LDAF1, PRUNE2, TENT5B, PDSS1, ECT2, NUDCD1, KLHL5, CTBP1, TSPAN3, OPA1, NCOA2, RCHY1, TM9SF2, RAB7A, UBXN2B, IGF2BP3, SLC25A51, CDKL2, ABL1, CTR9, EEIG2, TET2, AK4, NOAZFP, ZDHHC3, PSIP1, MNS1, PLEKHG1, ARID2, GNPDA2, RHOQ, TMEM50B, ALMS1, CHERP, MXI1, PRRC1, MAD2L1BP, CDCA3, DHX40, MFAP1, SLC25A21, GOLPH3L, PTP4A2, SLC31A2, SLC19A2, PFDN2, FBXO3, TYMS, SUN2, PLAGL1, SMC4, NFYB, DGKB, CEP162, CSRP2, FOXN3, RNF207, PRKD3, DNAJA2, CRYBG3, CEP57, TMED6, RAB1A, MAK16, JAZF1, PGGT1B, BIRC5, PRKCH, GKAP1, CHD4, TTI2, ABCF3, BRD4, PDE6A, ZNF462, ARHGAP11A, SPDYA, RBM6, TMED10, PRDM2, CSTF3, DPY30, GCH1, CMYA5, HNRNPC, GPATCH8, RAD1, VPS35, GPC4, HAS2, GPR61, GCC2, RARS2, NEDD1, WASF2, ATP6V1C1, XRCC2, TTC5, CSPP1, CRCP, HMGB2, PLEKHA1, RAI14, TMEM131L, ROBO1, EXOSC3, MBD4, SERP1, CSTF1, ACADSB, SNX25, COX6A1, RPN1, OSBPL8, SEC61A1, NAF1, PPARGC1A, TANK, HERC1, NR3C2, ESRRA, LRRC8B, RNF38, NETO2, JMJD4, SYCP3, CTNNB1, PMP22, RNF115, TMX2, RNF2, WDR20, GFPT1, TMCC3, FHIP2A, ACCSL, CUL7, TP53I13, PMCH, WTAP, SERINC5, CREBBP, PNRC2, MYO19, RPUSD3, PPP2R5E, ZC2HC1A, IL23A, STAT3, HNRNPF, CCSER2, CDK7, AMOT, PDLIM1, SEMA4D, GNAI1, TP53BP2, SENP6, TMTC2, NCOA3, KANSL2, RGS16, ELAC2, NPAS3, ZFAND5, YES1, UBE4A, TRIM24, PGM2L1, ENAH, RHOBTB1, STIL, ZNF415, SAP30, HMBOX1, CHMP5, PRICKLE1, SERINC3, R3HDM2, MLF1, SLC1A5, FRAT2, PAK4, EFEMP1, TUBGCP4, OSTC, SQSTM1, FER1L5, MTHFD1, PTPN3, MCM7, VPS50, FAM76B, OSBPL1A, ERRFI1, EIF3H, RBM17, NCOR1, HMGN1, LNX1, RCN2, PCNA, SPAG9, IFT38, ACVR1B, ANKRD17, KDELR2, ADORA2B, UHRF1, MYO5B, USP44, WDR3, GNG12, EPSTI1, ARMC1, TOP1, CSF1R, TBCC, ATL2, RANBP2, NCOA4, PPP1R2, TIMP3, TMOD1, GTSF1, ANKRD46, KIF18A, TTC9C, GOLPH3, SET, LETMD1, DOCK9, MSL3, RRM1, BBS2, CCNG1, ANP32A, PRKAR2A, RAPGEF4, BANP, MYLIP, GTPBP4, EIF3M, PGM2, PPP1R35, MAGOH, SLC35E3, BCL10, SUDS3, NFATC3, SEH1L, HSPA4L, MED4, GSPT1, EGLN3, NEMF, COQ2, EDEM3, USP28, KIF23, MDM4, DPM1, H1-8, TTN, BTG4, SLC3A1, SLC36A1, BAZ2A, ITSN2, NRAS, SKP1, VPS16, MORF4L1, DIRAS2, MLLT11, SLBP, GLUD1, DDX24, SLC7A2, EIF4E
